Source: Rummagene, which extracts columns of genes from supplementary tables. Genes are given as human symbols even where the study used another organism, and not in the table's order.

Genes (2093): A2ML1, A4GALT, AACS, AADAT, AAMP, AARS1, ABAT, ABCA1, ABCA7, ABCC10, ABHD2, ABHD8, ABL1, ABRAXAS2, ACACA, ACAD8, ACADVL, ACAP1, ACBD4, ACER2, ACIN1, ACO1, ACOT7, ACOXL, ACSS3, ACTB, ACTG2, ACTN4, ACTR1A, ACTR5, ACVR1B, ADAM15, ADAM22, ADAM9, ADAMTS16, ADAMTS8, ADAP1, ADAT1, ADAT3, ADCY1, ADCY5, ADCY6, ADCY9, ADH5, ADNP, ADORA2B, ADRM1, ADSS1, AFAP1, AFG3L2, AGAP5, AGMAT, AGO4, AHCYL1, AHDC1, AHNAK, AIG1, AJUBA, AK4, AKAP12, AKAP7, AKIP1, AKIRIN1, AKT1, AKT2, AKT3, ALAS1, ALDH16A1, ALG10, ALG2, ALG3, ALKBH3, ALMS1, AMMECR1L, AMN1, ANAPC15, ANK1, ANKFY1, ANKRD10, ANKRD36, ANKRD39, ANKRD54, ANKRD9, ANKS6, ANO8, ANP32A, ANXA1, AP1S1, AP2S1, AP3D1, APBA2, APLP1, APLP2, AQR, ARAP3, ARF1, ARF3, ARF4, ARFRP1, ARHGAP11B, ARHGAP22, ARHGAP35, ARHGAP39, ARHGAP42, ARHGEF10, ARHGEF40, ARID3B, ARL4C, ARL8B, ARPC2, ARPC5L, ARSB, ASAP1, ASAP3, ASB1, ASB6, ASB8, ASGR1, ASS1, ASXL1, ATAD1, ATAD2B, ATAD5, ATE1, ATOSA, ATOX1, ATP1A2, ATP2B1, ATP5F1D, ATP5MC1, ATP5PD, ATP6V0B, ATP6V1B2, ATP6V1C1, ATP6V1F, ATP6V1G1, ATP8B2, ATP8B3, ATRIP, ATXN2L, ATXN7, ATXN7L3, AUNIP, AXIN1, AXIN2, B3GALT1, B3GAT1, B3GNT7, B4GALNT3, B4GALT2, B4GALT4, BABAM1, BAD, BAG3, BAG5, BBC3, BBS12, BBS5, BCAR1, BCAR3, BCAS4, BCAT2, BCDIN3D, BCL11A, BCL2L11, BCL2L2, BCL2L2-PABPN1, BCL7C, BCL9L, BCR, BDH1, BDNF, BEND7, BID, BIK, BIN1, BLOC1S1, BLOC1S2, BLVRB, BMP7, BNIP3L, BOD1, BPHL, BRAT1, BRMS1, BSCL2, BSDC1, BSG, BTAF1, BTBD2, BTBD3, BTG2, BUB1, C11orf96, C14orf119, C14orf93, C18orf32, C19orf47, C19orf53, C19orf73, C1QTNF6, C1orf216, C1orf35, C20orf96, C22orf23, C22orf39, C3, C3orf18, C6orf132, C6orf89, C8orf82, CA8, CABLES2, CACNA1H, CACNA2D2, CACNB3, CACNG6, CACNG7, CADPS, CALU, CAMK2N2, CAMKK2, CAMSAP3, CAND1, CANX, CAPN1, CARD8, CARHSP1, CASP3, CASP8AP2, CASP9, CBR4, CBX5, CBY3, CC2D1A, CC2D2A, CCDC106, CCDC112, CCDC127, CCDC136, CCDC14, CCDC142, CCDC167, CCDC177, CCDC18, CCDC24, CCDC28A, CCDC28B, CCDC32, CCDC51, CCDC59, CCDC71, CCDC77, CCM2L, CCND2, CCNG2, CCNI, CCNJL, CCNL1, CCPG1, CCT7, CCZ1, CD200, CD2AP, CD2BP2, CD52, CD63, CD9, CDC16, CDC34, CDC42BPA, CDC45, CDC50A, CDH1, CDH24, CDH3, CDK14, CDK2, CDK5RAP3, CDKAL1, CDKN1C, CDS1, CEBPB, CEBPD, CEBPZ, CECR2, CELF1, CELSR1, CENPA, CENPL, CENPM, CENPV, CEP112, CEP135, CEP15, CEP170B, CFAP300, CFAP95, CFDP1, CGNL1, CGRRF1, CHAF1A, CHD1, CHD3, CHD4, CHD6, CHD7, CHD8, CHEK1, CHLSN, CHPF, CHST12, CHST14, CHST15, CHST6, CIC, CILK1, CIRBP, CITED2, CKAP4, CKB, CKS1B, CKS2, CLASP1, CLCN2, CLCN6, CLDN1, CLDN12, CLDN6, CLIC4, CLK3, CLK4, CLMB, CLN8, CLP1, CLPSL2, CLSPN, CLUH, CMTR1, CNIH2, CNNM3, CNOT10, CNOT11, CNOT4, CNTNAP1, COA4, COA8, COBL, COG2, COG4, COL14A1, COL16A1, COL18A1, COL23A1, COL2A1, COL5A1, COL5A2, COL7A1, COMMD4, COMMD9, COMTD1, COPA, COPZ1, COX19, COX20, COX4I1, COX7A2, COX7C, COX8A, COXFA4, CPD, CPLX2, CPS1, CPT2, CRABP2, CRACD, CRAT, CRB2, CREB3, CREBL2, CRIP3, CRIPTO, CRLF3, CRY2, CRYZL1, CSAD, CSF1, CSKMT, CSNK1E, CTBP2, CTCF, CTCFL, CTDSP1, CTNND1, CTSC, CTU2, CUEDC2, CWC22, CWF19L1, CXCL12, CXCL3, CXCL5, CXXC5, CYB561D2, CYB5A, CYB5D1, CYB5R3, CYB5R5, CYBA, CYCS, CYP2U1, CYP4V2, CYTH2, CZIB, D2HGDH, DAB2IP, DARS2, DBF4, DBN1, DCAKD, DCLK1, DCTD, DCTN1, DCTN2, DCTN4, DCTPP1, DDA1, DDI2, DDIT3, DDT, DDTL, DDX19A, DDX19B, DDX23, DDX31, DDX54, DEAF1, DECR2, DEDD2, DELE1, DENND2B, DENND6A, DERL3, DGUOK, DHDDS, DHRS3, DHX15, DHX34, DIAPH3, DLG4, DLGAP1, DMKN, DMXL1, DNAAF2, DNAAF4, DNAJB6, DNAJC14, DNAJC16, DNAJC4, DNAJC6, DNM1L, DNTTIP2, DOCK5, DOLK, DOLPP1, DPCD, DPH1, DPH2, DPM1, DPM2, DPM3, DPPA2, DPPA4, DPYSL4, DRAM1, DRG1, DSE, DSTYK, DTNA, DTWD2, DUS1L, DUSP16, DUSP6, DVL2, DYM, E2F2, E2F3, E2F4, ECE2, ECEL1, ECI2, ECPAS, EDEM1, EDF1, EEF1B2, EEF1D, EEF1G, EEIG1, EFHD2, EFNA2, EFR3A, EFS, EGLN1, EI24, EIF2AK4, EIF3E, EIF3I, EIF3K, EIF3L, EIF4B, EIF4E, EIF4G1, EIF5A, ELAVL2, ELF1, ELF2, ELK4, ELMO1, ELMO3, ELMOD3, ELOVL4, ELOVL7, EMC8, EMILIN2, EML1, EML2, EMP3, ENDOV, ENSA, ENY2, EP300, EPB41L1, EPHA2, EPHB4, EPN1, EPS15, EPS8L2, ERBB2, ERBB3, ERCC3, ERF, ERGIC1, ERGIC2, ERI3, ESPL1, ESPN, ESRRA, ETAA1, ETF1, ETFA, ETFB, ETNK2, ETV1, ETV4, ETV5, EVL, EXOC1, EXOC7, EXOC8, EXOSC2, EXOSC6, EXT1, EZH1, EZR, FABP6, FADS1, FADS2, FADS3, FAHD2B, FAM114A1, FAM131A, FAM168A, FAM174B, FAM174C, FAM185A, FAM193B, FAM50B, FAM76A, FANCE, FAR2, FARP2, FASN, FAT1, FAT3, FBLIM1, FBLN1, FBN2, FBP1, FBRS, FBXL15, FBXL18, FBXL19, FBXL5, FBXL7, FBXO17, FBXO27, FBXO41, FBXO45, FBXO9, FBXW5, FCGRT, FCHSD1, FCSK, FDXR, FEN1, FES, FEZ1, FEZF1, FGD4, FGF2, FGFBP3, FGFR2, FGFR3, FGFR4, FGFRL1, FHOD1, FIGN, FIGNL1, FIGNL2, FIZ1, FKBP11, FKBP1A, FKBP1B, FKBP2, FLAD1, FLNB, FLNC, FLT1, FLT4, FMO4, FNDC8, FOXD3, FOXH1, FOXI3, FOXJ1, FOXK1, FOXO1, FOXO3, FREM2, FSAF1, FSCN1, FSD1, FUBP3, FURIN, FUT1, FUT2, FUT8, FZD2, FZD7, G3BP1, GAB2, GABARAP, GADD45G, GAL, GAL3ST1, GALNT10, GALNT12, GALNT5, GALNT7, GAN, GANAB, GAPDHS, GAPVD1, GARIN1B, GATAD2A, GATD1, GBA2, GCAT, GCFC2, GCLM, GDF11, GDF15, GDPD5, GET4, GFUS, GINS2, GINS3, GJC3, GLB1L2, GLB1L3, GLDC, GLI1, GLI2, GLS, GMEB1, GMEB2, GMFB, GNA12, GNAL, GNAZ, GNG3, GNPAT, GNPDA1, GNPTAB, GNPTG, GOLGA1, GOLPH3L, GOLT1A, GORAB, GORASP2, GOSR1, GPATCH2L, GPC6, GPHN, GPLD1, GPR137, GPR153, GPR176, GPR27, GPRASP2, GPRIN1, GPS1, GPS2, GPX4, GRAMD1B, GRB10, GRID2, GRIP1, GRK6, GRM4, GRSF1, GRWD1, GSE1, GSK3A, GSTA4, GSTO1, GSTO2, GSTZ1, GTF2A1, GTF2E1, GTF3C4, GTPBP3, GUCA1A, GULP1, H1-0, H3-3A, HAUS4, HAX1, HCFC1R1, HCK, HCN4, HDAC1, HDAC5, HDDC3, HDGF, HEATR6, HELZ2, HEMK1, HERC1, HERC2, HES1, HES3, HES5, HESX1, HEXIM2, HEY2, HIVEP2, HK1, HLCS, HMGN2, HMOX1, HNRNPA1, HNRNPA1L2, HNRNPAB, HNRNPC, HNRNPF, HNRNPH1, HNRNPR, HOMEZ, HPS1, HRC, HROB, HS3ST5, HS6ST1, HSD17B14, HSD17B4, HSPA2, HSPA5, HSPB8, HTATIP2, HTR1D, HTR3A, HTR7, IBA57, IBTK, ICMT, ID2, ID3, IDO1, IER2, IER5, IFFO1, IFI30, IFI6, IFIT5, IFNLR1, IFRD1, IFT56, IFT70A, IFTAP, IGDCC3, IGF2BP1, IGFBP2, IGFBP6, IGLON5, IGSF11, IGSF21, IGSF8, IL17RA, IL17RD, IL32, IL34, ILF2, IMP3, IMP4, ING4, INHBE, INO80B, INO80D, INPP5A, INPP5F, INPP5J, INPP5K, INPPL1, IPO4, IPO5, IPO9, IQCC, IQCE, IQGAP2, IRF1, IRF2, IRF7, IRS1, IRX2, ISG20L2, ISYNA1, ITGA1, ITGA2, ITGA4, ITGA5, ITGA7, ITSN1, ITSN2, IZUMO2, JAK1, JAKMIP2, JAZF1, JMJD1C, JMJD4, JMY, KARS1, KAT8, KBTBD11, KBTBD4, KCNG1, KCNK1, KCTD1, KCTD11, KCTD2, KCTD6, KDELR1, KDM4C, KDM5A, KHDC1, KIAA0040, KIAA0930, KIAA1671, KIAA2013, KIF1A, KIF1B, KIF20B, KIF26A, KIF2C, KIF5A, KIFC2, KIRREL2, KLC1, KLF12, KLF13, KLF16, KLHDC10, KLHDC8B, KLHL5, KLKB1, KMT2E, KPNB1, KRTCAP2, L1TD1, L3MBTL2, LAD1, LAMA5, LAMTOR1, LARP1, LARP1B, LCK, LCTL, LDB2, LDLR, LDLRAD3, LETM1, LFNG, LHFPL2, LIG3, LIMCH1, LIME1, LIMK2, LIN7A, LIN7B, LIN7C, LIPG, LMAN2L, LMBR1L, LMNB1, LMO7, LMTK3, LOC728743, LPIN2, LRFN4, LRIG1, LRIG2, LRP10, LRP8, LRR1, LRRC14, LRRC2, LRRC27, LRRC41, LRRC8A, LRRC8B, LRTOMT, LTAP1, LTBP1, LTBP4, LUZP1, LY6E, LYNX1, LYSMD1, LZTR1, LZTS1, LZTS2, MAFK, MAGOH, MALL, MAML1, MAML3, MAN2A2, MAN2C1, MAP2, MAP2K6, MAP3K12, MAP3K2, MAP3K6, MAP4K1, MAP4K2, MAPK1, MAPK8IP1, MARCHF5, MARCKS, MARCKSL1, MARK2, MARK3, MAT1A, MATCAP1, MAU2, MBNL2, MBP, MCAM, MCAT, MCF2L2, MCL1, MCM10, MCM5, MCOLN1, MDFI, MDFIC, MDN1, MDP1, MEAK7, MED12L, MED18, MED19, MEF2B, MEF2D, MEGF6, MELK, MEN1, METAP1, METTL17, METTL22, METTL25, METTL25B, METTL2A, METTL3, MFGE8, MFN2, MGA, MGARP, MGAT1, MGAT2, MGAT4B, MICAL2, MICAL3, MIDN, MIER2, MIF, MIIP, MKNK2, MKRN1, MLLT10, MLPH, MMP14, MMP15, MMP16, MMP17, MMP25, MNAT1, MOCS3, MOGS, MORC2, MPND, MPV17L2, MPZL1, MRAP2, MRC2, MRI1, MRPL19, MRPL23, MRPL24, MRPL28, MRPL34, MRPL37, MRPL40, MRPL43, MRPL44, MRPL48, MRPL52, MRPL55, MRPS10, MRPS14, MRPS27, MRPS31, MRPS5, MRS2, MSL2, MTCH2, MTF2, MTFP1, MTFR1L, MTHFD1, MTHFR, MTMR10, MTMR12, MTO1, MVD, MXI1, MYADM, MYB, MYC, MYCBP2, MYCN, MYF6, MYH14, MYLK, MYO1E, MYOF, MYOZ1, MYOZ3, MZT2B, NAA15, NAA38, NAA40, NAB1, NAB2, NACC1, NACC2, NAGLU, NAIF1, NALF1, NAPB, NARS2, NAT9, NAV2, NBEA, NCAPD3, NCOA1, NCOA2, NCOA7, NCSTN, NDRG2, NDUFA13, NDUFAF7, NDUFC1, NDUFS1, NDUFS3, NDUFV3, NEDD4L, NEIL1, NELFA, NES, NEURL4, NFAT5, NFE2, NFE2L1, NFKB2, NFKBID, NFRKB, NGDN, NGEF, NGLY1, NHERF1, NHP2, NHSL1, NHSL3, NICOL1, NKAIN1, NKX3-1, NLE1, NLGN4X, NLN, NME4, NMT1, NOL11, NOL9, NOP2, NOTCH1, NPEPPS, NPIPB5, NPPB, NPR1, NPR2, NPRL2, NPTX1, NQO2, NR2C2AP, NR2F6, NR3C1, NR4A1, NRCAM, NRIP3, NRP2, NRSN2, NSD1, NSMCE4A, NTF3, NTMT1, NTS, NUAK1, NUAK2, NUCLEOLIN, NUDCD1, NUDT22, NUMA1, NUP188, NUP205, NYAP1, OBSL1, OCEL1, OLFM1, OPA3, ORMDL2, OSBPL3, OSBPL6, OSBPL7, OSBPL9, OTUB1, OVCA2, OXA1L, P2RX4, PAAF1, PABIR1, PABPN1, PACSIN2, PAFAH1B3, PAM, PANK1, PANK4, PAPLN, PAPSS2, PAQR7, PARP16, PATZ1, PAXX, PBXIP1, PCBP2, PCCA, PCCB, PCDH1, PCDH7, PCDH8, PCDHGB7, PCDHGC3, PCOLCE2, PDE12, PDE6D, PDE7A, PDIA5, PDLIM1, PDLIM7, PDPR, PDZD8, PEA15, PEBP1, PEDS1, PEF1, PELO, PET100, PEX10, PEX11G, PEX16, PEX26, PFKFB4, PFKM, PGAP3, PGAP6, PGGT1B, PHACTR1, PHC1, PHC2, PHF19, PHF23, PHF3, PHF5A, PHKG2, PHPT1, PHYH, PHYHD1, PHYKPL, PIF1, PIGB, PIGL, PIGM, PIGP, PIH1D1, PIK3IP1, PIK3R1, PIK3R3, PIM1, PIP5K1A, PIP5K1B, PIP5KL1, PKD1L2, PKMYT1, PKNOX1, PKNOX2, PKP4, PLA2G3, PLA2G7, PLAU, PLBD2, PLCB3, PLCD3, PLD3, PLEKHB1, PLEKHG4, PLEKHG4B, PLEKHG5, PLEKHH3, PLEKHM2, PLEKHO2, PLK4, PLOD1, PLS1, PLSCR1, PLXNB1, PMAIP1, PMEL, PMM2, PNKD, PNMA2, PNMT, PNPLA6, PNPO, POC1A, PODXL, POLA2, POLDIP3, POLE2, POLE4, POLL, POLR1C, POLR2E, POLR2F, POLR2G, POLR2K, POLR3B, POMC, POMGNT1, POMT2, PPFIA3, PPIL1, PPM1B, PPM1F, PPM1L, PPM1N, PPP1R12C, PPP1R14B, PPP1R16A, PPP1R16B, PPP1R3C, PPP1R9A, PPP2R2A, PPP2R3A, PRADC1, PRC1, PRCC, PRDM4, PRDX5, PREX1, PRICKLE1, PRKACB, PRKAG1, PRKAR1B, PRKD3, PRKX, PRMT3, PRMT5, PRP4K, PRPF18, PRR13, PRR14, PRR15L, PRR5L, PRR7, PRRC2B, PRRX2, PRSS8, PRTG, PRX, PRXL2A, PRXL2B, PSD, PSEN1, PSMB2, PSMB5, PSMB7, PSMD14, PSMD2, PSMD5, PSMD6, PSMD9, PTAR1, PTCD2, PTEN, PTER, PTGR1, PTMA, PTP4A3, PTPDC1, PTPN18, PTPN9, PTPRN2, PTPRS, PTTG1, PUM1, PWP1, PWWP2A, PWWP2B, PXDN, PXN, PYCR3, PYDC1, PYGM, PYGO2, QRSL1, R3HDM2, RAB11FIP3, RAB11FIP5, RAB12, RAB17, RAB19, RAB1B, RAB2A, RAB2B, RAB37, RAB38, RAB3A, RAB42, RAB5B, RAB6A, RABEP2, RABL3, RABL6, RAD50, RAD51D, RAD54L, RALBP1, RAMP2, RANBP17, RANGAP1, RAP1GAP2, RAP2A, RAP2B, RAPGEF1, RAPGEF2, RAPGEF5, RARG, RARRES2, RASA2, RASA3, RASGEF1A, RASGRF2, RASGRP2, RASIP1, RBBP4, RBCK1, RBL1, RBM22, RBM23, RBM25, RBM28, RBM5, RBMS1, RBPJ, RBPMS2, RBX1, RC3H1, RCC2, RCCD1, RCE1, RCN1, RCN2, RCOR1, RCOR2, RECQL4, RECQL5, REEP2, REEP3, REPIN1, RESF1, RETREG3, RETSAT, REXO1, REXO2, RFC3, RFFL, RFNG, RFXANK, RGL4, RGS12, RGS2, RHBDD1, RHEBL1, RHOBTB2, RHOF, RIC3, RILP, RIMKLB, RIN1, RIPK1, RMND1, RMND5B, RND1, RNF14, RNF144B, RNF145, RNF149, RNF157, RNF166, RNF168, RNF175, RNF185, RNF19A, RNF215, RNF216, RNF220, RNF26, RNF38, RNF40, RNF44, RNF8, ROR1, ROR2, RORA, RORB, RPAP1, RPL10A, RPL13A, RPL17, RPL17-C18orf32, RPL22, RPL35, RPL36AL, RPL4, RPLP0, RPN1, RPN2, RPP25L, RPP30, RPS11, RPS21, RPS26, RPS29, RPS6, RPS6KA1, RPS6KB1, RPS8, RPTOR, RPUSD2, RREB1, RRP15, RSL24D1, RSPH3, RTEL1, RTKN, RTN2, RTN4IP1, RTN4RL2, RUFY1, RUFY3, RUNDC3A, S100A10, S100A11, S100PBP, SACK1F, SACM1L, SAE1, SALL1, SALL2, SAMD4A, SAP30BP, SAR1B, SARNP, SATB1, SBK2, SC5D, SCAMP1, SCAND1, SCAPER, SCGB3A2, SCHIP1, SCNM1, SCYL1, SDC3, SDCBP2, SDE2, SDHA, SDK2, SEC14L2, SEC14L4, SEC24A, SEC24D, SEC61B, SECISBP2, SEL1L, SEMA4C, SEMA6B, SEMA6C, SENP1, SEPHS1, SEPSECS, SEPTIN11, SEPTIN3, SERHL2, SERPINA5, SERPINB1, SERPINB6, SERPINB9, SERPINE1, SERPINE2, SERPING1, SERPINH1, SERTAD1, SERTAD3, SETD3, SF1, SF3B3, SFRP2, SFT2D3, SFXN5, SGMS2, SGSM1, SGSM2, SGTB, SH2B1, SH2D3A, SH2D3C, SH3BGRL3, SH3BP2, SH3GL1, SHC1, SHC2, SHISA4, SHISA5, SHISAL2B, SHKBP1, SIN3A, SIPA1L1, SIPA1L2, SIRAL2, SIRT1, SIRT4, SIVA1, SIX4, SKAP2, SKIDA1, SLAIN1, SLBP, SLC12A9, SLC16A1, SLC16A12, SLC16A5, SLC18A2, SLC1A3, SLC1A5, SLC22A17, SLC22A23, SLC25A15, SLC25A17, SLC25A40, SLC29A2, SLC2A1, SLC2A11, SLC2A4, SLC2A4RG, SLC30A5, SLC33A2, SLC35F1, SLC35F6, SLC37A1, SLC38A10, SLC38A12, SLC43A1, SLC43A2, SLC43A3, SLC45A3, SLC4A3, SLC4A5, SLC4A7, SLC50A1, SLC61A1, SLC67A1, SLC6A6, SLC6A9, SLC7A5, SLC7A7, SLC7A8, SLC8B1, SLFN5, SLMAP, SLU7, SMAD3, SMARCA4, SMARCB1, SMC5, SMIM12, SMIM20, SMIM3, SMPD4, SMTN, SMUG1, SMYD2, SMYD5, SNAI3, SNAP47, SNAPC5, SNF8, SNRNP40, SNTG2, SNUPN, SNX33, SOD3, SOHLH2, SORBS1, SOX11, SOX12, SOX13, SOX21, SP3, SPARC, SPART, SPC24, SPEN, SPIN1, SPINDOC, SPP1, SPR, SPRED1, SPRTN, SPRY1, SPRY2, SPRY4, SPRYD3, SPRYD7, SPTBN1, SQSTM1, SRC, SRD5A3, SREK1, SRPK2, SRRM1, SRRT, SRSF5, SSBP4, ST13, ST14, ST3GAL2, ST6GALNAC4, STAMBP, STAP2, STAT6, STC1, STC2, STK11, STK11IP, STK17B, STK32C, STMN1, STMN3, STOM, STON1, STON2, STRA6, STRBP, STRIP1, STT3A, STX10, STX6, STXBP2, SUFU, SUGP1, SULT1A1, SUOX, SUPT16H, SWAP70, SYCE1L, SYNDIG1, SYT7, SYTL1, TAC3, TADA2A, TAF12, TAF8, TAFA5, TALDO1, TAMALIN, TANGO6, TANK, TARBP2, TARS2, TBC1D10A, TBC1D10B, TBC1D19, TBC1D20, TBC1D22B, TBC1D8, TBC1D9B, TBKBP1, TBL1XR1, TCEA1, TCF7L1, TCF7L2, TCP11L2, TDRD3, TEAD3, TEF, TENM3, TENT5B, TERF1, TERF2IP, TET3, TFAP4, TFEB, TFRC, TGIF1, TGOLN2, THNSL2, THOC3, THOC6, THOC7, THY1, THYN1, TIAM1, TIGD5, TIMM10, TIPE1, TJAP1, TLE3, TLK1, TLN1, TM2D2, TM9SF1, TM9SF4, TMA7, TMBIM1, TMCC2, TMED5, TMED8, TMEM115, TMEM120B, TMEM121B, TMEM129, TMEM132B, TMEM140, TMEM141, TMEM143, TMEM147, TMEM161A, TMEM167A, TMEM170A, TMEM18, TMEM184B, TMEM186, TMEM198, TMEM208, TMEM209, TMEM222, TMEM231, TMEM234, TMEM250, TMEM258, TMEM53, TMEM74B, TMEM80, TMEM88, TMEM92, TMEM9B, TMTC1, TMUB2, TMX2, TNFRSF10B, TNFRSF10C, TNFRSF10D, TNFRSF12A, TNFRSF25, TNFRSF8, TNFSF11, TNIP2, TNK1, TNNI3, TNNT1, TNNT2, TNRC18, TNRC6C, TOB2, TOM1, TOMM6, TOP3B, TOR2A, TOX4, TP53I11, TP53I3, TP73, TPBG, TPCN1, TPGS1, TPM2, TRAF1, TRAF2, TRAF6, TRAM1, TRIB3, TRIM13, TRIM16, TRIM2, TRIM36, TRIM38, TRIM4, TRIM41, TRIM45, TRIM46, TRIM52, TRIM71, TRIM72, TRIM8, TRIOBP, TRIP10, TRIP6, TRMT1, TRMT112, TRMT61A, TRNP1, TROAP, TRPM3, TRPM4, TRPT1, TSC22D4, TSHZ3, TSLIG1, TSN, TSNARE1, TSNAX, TSPAN14, TSPAN3, TSPAN9, TSPO, TSPYL1, TSPYL4, TSR1, TSR3, TTC1, TTC19, TTC28, TTC3, TTC39A, TTC4, TTC9, TTC9C, TTF2, TTK, TTLL1, TTLL6, TTLL7, TTYH3, TUBA1A, TUBA1B, TUBA1C, TUBB6, TUBD1, TUBG1, TUBG2, TUFM, TULP1, TULP4, TVP23C, TVP23C-CDRT4, TXLNA, U2AF2, UBAC1, UBAP2L, UBC, UBE2D2, UBE2G1, UBE2L6, UBE2Z, UBL7, UBLCP1, UBR5, UBTF, UBXN1, UBXN2A, UCHL1, UCMA, UCP2, UGP2, UIMC1, UNC45A, UNKL, UQCC4, UQCRH, URM1, USB1, USE1, USHBP1, USP28, USP54, USP7, VANGL2, VASH2, VASP, VCAN, VDAC2, VEGFB, VEPH1, VGF, VIL1, VKORC1, VMA22, VPS26B, VPS33B, VPS54, VPS72, VRK1, VSIG10, VSIG10L, VWA8, WBP1, WBP4, WDFY1, WDPCP, WDR19, WDR33, WDR36, WDR4, WDR5, WDR53, WDR54, WDTC1, WEE1, WIPI1, WLS, WRAP73, WRNIP1, WSB2, WSCD1, WSCD2, WWC1, WWC2, XBP1, XRCC3, XRCC4, XTBD1, YAP1, YARS1, YARS2, YBX2, YIF1A, YIPF2, YJEFN3, YJU2B, YPEL1, YWHAZ, ZBED11, ZBTB1, ZBTB17, ZBTB18, ZBTB2, ZBTB25, ZBTB3, ZBTB37, ZBTB38, ZBTB39, ZBTB44, ZBTB46, ZBTB48, ZBTB7B, ZBTB8B, ZC3H18, ZC3H4, ZC3H7B, ZC3HC1, ZCCHC17, ZDHHC14, ZDHHC5, ZFAND2A, ZFAT, ZFP62, ZFP64, ZFP90, ZFTA, ZFTRAF1, ZFYVE1, ZFYVE21, ZGPAT, ZHX2, ZIC2, ZIC5, ZKSCAN1, ZMIZ1, ZMYND8, ZNF114, ZNF135, ZNF2, ZNF212, ZNF219, ZNF239, ZNF274, ZNF281, ZNF282, ZNF286A, ZNF317, ZNF318, ZNF329, ZNF346, ZNF358, ZNF362, ZNF398, ZNF425, ZNF48, ZNF483, ZNF485, ZNF514, ZNF524, ZNF526, ZNF544, ZNF557, ZNF577, ZNF579, ZNF581, ZNF613, ZNF623, ZNF629, ZNF644, ZNF649, ZNF689, ZNF706, ZNF740, ZNF775, ZNF783, ZNF784, ZNF786, ZNF827, ZNF830, ZNG1F, ZNRF3, ZRANB1, ZSCAN18, ZSCAN20, ZSWIM4, ZSWIM7, ZW10, ZWILCH, ZYG11B
Column: 13059_2024_3365_MOESM2_ESM.xlsx-24hrs_E-P-IN-Gene

Genes (1759): A4GALT, AACS, AADAT, AAMP, AARS1, ABAT, ABCA1, ABCA7, ABCC10, ABHD8, ABL1, ABRAXAS2, ACACA, ACAD8, ACADVL, ACAP1, ACBD4, ACO1, ACOT2, ACOXL, ACSS3, ACTB, ACTN4, ACTR1A, ACVR1B, ADAM15, ADAM22, ADAM9, ADAT1, ADAT3, ADCY6, ADCY9, ADH5, ADNP, ADORA2B, ADRM1, ADSS1, AFG3L2, AFTPH, AGAP5, AGO4, AHCYL1, AHDC1, AHNAK, AIG1, AIRIM, AJUBA, AK4, AKAP11, AKAP12, AKAP7, AKAP8, AKAP9, AKIP1, AKT1, AKT3, ALDH16A1, ALG2, ALPG, ANAPC15, ANKFY1, ANKRD26, ANKRD36, ANKRD39, ANKRD46, ANKRD54, ANKRD9, ANKS6, ANO8, ANP32A, ANXA1, AP1G1, AP1S1, AP1S3, AP2S1, AP3D1, APBA2, APLP1, AQR, ARF1, ARFRP1, ARHGAP22, ARHGAP35, ARHGAP39, ARHGAP42, ARHGEF10, ARHGEF4, ARHGEF40, ARID1A, ARID3B, ARL3, ARL8B, ARMC1, ARPC2, ARPC5L, ARSB, ASAP3, ASB1, ASB6, ASGR1, ASPSCR1, ASS1, ASXL1, ATAD1, ATAD2B, ATF7IP, ATP1A2, ATP2B1, ATP5F1D, ATP5MC1, ATP5PD, ATP6V0B, ATP6V1B2, ATP6V1C1, ATP6V1F, ATP6V1G1, ATP8B2, ATRIP, ATXN1L, ATXN2L, ATXN7, ATXN7L3, AUNIP, AURKB, AXIN2, B3GALT1, B3GNT7, B4GALNT3, B4GALT2, B4GALT4, BABAM1, BAD, BAG3, BAG5, BBC3, BBS12, BBS5, BBS9, BCAR3, BCAS4, BCDIN3D, BCL11A, BCL2L11, BCL2L2, BCL2L2-PABPN1, BCL7C, BCL9L, BCR, BDH1, BEND7, BIK, BLOC1S1, BLVRB, BMF, BMP7, BNIP3L, BPHL, BRAT1, BRD4, BRMS1, BSCL2, BSDC1, BTAF1, BTBD2, BTG2, C14orf93, C18orf32, C19orf47, C1QTNF6, C1orf216, C1orf226, C1orf35, C22orf39, C2CD4C, C3, C3orf18, C6orf132, C8orf82, CA4, CABLES2, CACNA1H, CACNA2D2, CACNB3, CACNG7, CADPS, CALU, CAMK2N2, CAMKK2, CAMSAP3, CANX, CARD8, CARHSP1, CASP3, CBR4, CBX5, CC2D1A, CC2D2A, CCDC106, CCDC112, CCDC136, CCDC14, CCDC167, CCDC177, CCDC24, CCDC28A, CCDC28B, CCDC51, CCDC59, CCDC71, CCDC77, CCDC85C, CCM2L, CCNG2, CCNI, CCNJL, CCNL1, CCPG1, CCT7, CCZ1, CD200, CD2BP2, CD52, CD63, CD9, CDC34, CDC42EP1, CDC45, CDCA8, CDH24, CDH3, CDK14, CDK2, CDK2AP1, CDK5RAP3, CDKAL1, CDKN1C, CEBPB, CEBPZ, CECR2, CELSR1, CEMIP2, CENPK, CENPV, CEP135, CEP15, CEP170B, CFAP300, CFDP1, CGNL1, CGRRF1, CHAF1A, CHD1, CHD4, CHD6, CHD8, CHEK1, CHLSN, CHST12, CHST4, CHST6, CHST8, CIC, CILK1, CIRBP, CITED2, CKAP4, CKB, CKS1B, CLASP1, CLCN2, CLDN10, CLDN12, CLDN5, CLDN6, CLIC4, CLINT1, CLK3, CLK4, CLN8, CLP1, CLPSL2, CLSPN, CLUH, CMTR1, CNIH2, CNNM3, CNOT10, CNTNAP1, COA4, COA8, COBL, COL16A1, COL18A1, COL2A1, COL5A1, COMMD4, COMMD9, COMTD1, COPA, COPZ1, CORO1B, COX19, COX6C, COX7C, COX8A, CPD, CPT2, CRABP2, CRACD, CRAT, CRB2, CREB3, CRKL, CRY2, CSAD, CSF1, CSKMT, CSNK1E, CSTF2T, CSTF3, CSTPP1, CTBP2, CTBS, CTCF, CTDSP1, CTNNA1, CTNNBL1, CTSC, CUEDC2, CWC22, CXCL12, CXCL5, CXXC5, CYB561D2, CYB5A, CYB5D1, CYB5R3, CYBA, CYCS, CYTH2, CZIB, D2HGDH, DAB2IP, DAZAP1, DBN1, DCLK1, DCTD, DCTN1, DCTN2, DCTN3, DCTN4, DCTPP1, DCXR, DDA1, DDIT3, DDT, DDTL, DDX19A, DDX19B, DDX23, DEDD2, DELE1, DENND2B, DENND6A, DFFA, DHRS3, DIAPH3, DKK3, DLG4, DMKN, DMXL1, DNAAF2, DNAJC25, DNAJC4, DNAJC5, DNAJC6, DNAL1, DNM1L, DNTTIP2, DOLK, DOLPP1, DPCD, DPH1, DPH2, DPM1, DPM2, DPM3, DPPA4, DRD4, DRG1, DSE, DTNA, DUS1L, DUSP14, DUSP4, DUSP6, DVL2, DYM, E2F3, E2F4, ECE2, ECI2, ECPAS, EDEM1, EDF1, EEF1D, EEF1G, EEIG1, EFNA2, EFS, EGLN1, EI24, EIF3I, EIF3L, EIF4B, EIF4E, EIF4G1, EIF5A, ELAVL2, ELF2, ELK4, ELMO3, ELMOD3, EML1, EML2, EMP3, ENDOV, ENHO, ENSA, EP300, EPB41L1, EPHA2, EPHB3, EPHB4, EPN1, EPS15, ERBB2, ERCC3, ERF, ERG28, ESPL1, ESPN, ESRRA, ETF1, ETFA, ETFB, ETNK2, ETV1, EXOC1, EXOC7, EXOC8, EXOSC2, EXT1, EZH1, F10, FABP6, FADS1, FADS2, FADS3, FAHD2B, FAM114A1, FAM114A2, FAM131A, FAM168A, FAM174B, FAM174C, FAM185A, FAM43A, FAM50B, FAM53B, FANCE, FAR2, FARP2, FASN, FAT1, FBLIM1, FBLN1, FBP1, FBRS, FBXL15, FBXL18, FBXL19, FBXL7, FBXO10, FBXO17, FBXO27, FBXO41, FBXO9, FBXW5, FCSK, FEN1, FES, FEZF1, FGD4, FGF2, FGF8, FGFBP3, FGFR2, FGFR3, FGFR4, FHL3, FHOD1, FIGN, FIGNL1, FIGNL2, FIZ1, FKBP11, FKBP1B, FKBP2, FKBP9, FKRP, FLAD1, FLNB, FLNC, FMO4, FNDC8, FOXB1, FOXH1, FOXI3, FOXJ1, FOXK1, FOXO1, FOXO3, FOXP4, FREM2, FSAF1, FSCN1, FSD1, FUBP3, FURIN, FUT1, FZD5, FZD7, GAB2, GAL, GAL3ST1, GALNT10, GALNT12, GAMT, GAN, GAPDHS, GARIN1B, GATAD2A, GBA2, GCAT, GCLM, GDF11, GDPD5, GFUS, GINS2, GINS3, GJC3, GLB1L3, GLDC, GLE1, GLI1, GLI3, GLYCTK, GMEB1, GMEB2, GMFB, GNA12, GNAL, GNG10, GNG3, GNPAT, GNPDA1, GNPTG, GOLGA1, GOLPH3L, GORASP2, GOSR1, GPATCH2L, GPC6, GPHN, GPR137, GPR153, GPR27, GPS1, GPS2, GREB1L, GRIP1, GRK6, GRSF1, GRWD1, GSE1, GSK3A, GSTA4, GSTO1, GSTO2, GSTZ1, GTF2A1, GTPBP3, GUCA1A, GULP1, H1-0, H3-3A, HAUS4, HAX1, HCFC1R1, HCK, HCN4, HDAC1, HDAC2, HDAC5, HDDC3, HDGF, HDHD2, HEATR6, HEMK1, HERC1, HERC2, HES1, HES3, HEXIM2, HIPK3, HIVEP1, HIVEP2, HK1, HLCS, HMGN2, HMOX1, HNRNPA1, HNRNPA1L2, HNRNPAB, HNRNPC, HNRNPF, HNRNPH1, HOMEZ, HPS1, HRC, HRH3, HROB, HS3ST5, HSD17B4, HSPA2, HSPB8, HTATIP2, ICMT, ID2, ID3, IER2, IER3IP1, IER5, IFFO1, IFI30, IFIT5, IFNLR1, IFRD1, IFT43, IFT70A, IFTAP, IGDCC3, IGF2BP1, IGFBP2, IGFLR1, IGLON5, IGSF21, IGSF8, IL17RA, IL17RD, IL32, IMP3, IMP4, INF2, ING4, INO80B, INO80D, INPP5A, INPP5F, INPP5J, INPPL1, IPO5, IPO9, IQCC, IQCE, IRF1, IRF2, IRF7, IRS1, ISG20L2, ISYNA1, ITGA2, ITGA5, ITGA7, ITSN2, JAK1, JMJD4, JUND, KARS1, KCNG1, KCNK1, KCTD1, KCTD11, KCTD15, KCTD2, KCTD6, KDELR1, KDM4C, KDM5A, KHDC1, KIAA0930, KIAA1671, KIAA2013, KIF1A, KIF1B, KIF20B, KIF26A, KIF2C, KIF3B, KIFC2, KIRREL2, KLC1, KLF12, KLF13, KLF16, KLF7, KLHDC10, KLHDC8B, KLHL5, KLKB1, KMT2D, KMT2E, KPNB1, KRTCAP2, L3MBTL2, LAMA5, LAMTOR1, LARP1B, LCK, LDB2, LDLR, LDLRAD3, LEMD2, LETM1, LFNG, LHX5, LIG3, LIME1, LIMK2, LIN37, LIN7A, LIN7B, LIN7C, LIPG, LLGL1, LMAN2L, LMBR1L, LMNB1, LMO1, LMOD1, LMTK3, LOC728743, LPIN2, LRFN4, LRIG2, LRP10, LRP8, LRR1, LRRC14, LRRC2, LRRC20, LRRC27, LRRC8A, LRRC8B, LRTOMT, LSG1, LSM4, LTBP1, LTBP4, LTBR, LY6E, LYSMD1, LZTR1, LZTS2, MAGOH, MAML1, MAML3, MAN2A2, MAN2C1, MAP2, MAP3K12, MAP3K2, MAP3K6, MAP6, MAPK1, MAPK8IP1, MAPKAPK3, MAPRE3, MARCHF5, MARCKS, MARCKSL1, MARK2, MARVELD3, MASTL, MAT1A, MATCAP1, MBOAT1, MBP, MCAM, MCF2L2, MCL1, MCM5, MCOLN1, MCRS1, MDFI, MDN1, ME3, MEAK7, MED12L, MED18, MED19, MED30, MEF2D, MELK, MEPCE, METAP1, METTL16, METTL17, METTL22, METTL25, METTL25B, METTL3, MFAP3, MFN2, MGA, MGAT1, MGAT2, MGAT3, MGAT4B, MICAL2, MICAL3, MIDN, MIER2, MIF, MIIP, MIS18A, MKNK1, MKNK2, MLPH, MMAB, MMP14, MMP15, MMP25, MNAT1, MND1, MOCS3, MORC2, MPHOSPH9, MPND, MPV17L2, MPZL1, MRAP2, MRC2, MRPL19, MRPL24, MRPL28, MRPL34, MRPL40, MRPL43, MRPL44, MRPL48, MRPL52, MRPL55, MRPS10, MRPS14, MRPS31, MRPS5, MRS2, MSI2, MSL2, MTFP1, MTFR1, MTHFD1, MTMR12, MTO1, MTRFR, MTX3, MVD, MVK, MXI1, MYADM, MYB, MYCBP2, MYH14, MYLK, MYO1E, MYOF, MYOZ1, MYOZ3, MZT2B, N4BP2L2, NAA38, NAA40, NAB1, NAB2, NACC1, NACC2, NAGLU, NAIF1, NAT9, NAV1, NCOA1, NCOA2, NCSTN, NDRG2, NDUFA13, NDUFAF7, NDUFS5, NEIL1, NES, NEURL4, NFAT5, NFE2, NFE2L1, NFKB2, NFRKB, NGEF, NHERF1, NHP2, NHSL1, NHSL3, NKAIN1, NLE1, NLN, NME4, NOL11, NOL9, NOP2, NOTCH1, NPEPPS, NPIPB5, NPM3, NPR2, NPRL2, NPTX1, NQO2, NR2F6, NR4A1, NRCAM, NRIP3, NRP2, NRSN2, NSD1, NSMCE4A, NT5C3A, NTF3, NTMT1, NTNG2, NUAK1, NUAK2, NUDT22, NUMA1, NUMBL, NUP188, NYAP1, OBSL1, OCEL1, OLFM1, OPA3, ORMDL2, OSBPL2, OSBPL3, OSBPL7, OSBPL9, OTUB1, OVCA2, OXA1L, P2RX4, PAAF1, PABIR1, PABPN1, PACSIN2, PAFAH1B3, PALLD, PAM, PAMR1, PAN3, PANK1, PANK4, PAPLN, PAPSS2, PAQR7, PARP16, PATZ1, PAXX, PBXIP1, PCBP2, PCCA, PCCB, PCDH1, PCDH7, PCDH8, PCDHGB4, PCDHGB6, PCDHGB7, PCDHGC3, PCOLCE2, PDE6D, PDE7A, PDIA5, PDLIM1, PDS5B, PEBP1, PEDS1, PEG10, PELO, PET100, PEX10, PEX11G, PEX14, PEX16, PEX26, PFAS, PFKFB3, PFKFB4, PGAP3, PGAP6, PGGT1B, PGPEP1, PHACTR1, PHC2, PHF3, PHF5A, PHKG2, PHLPP2, PHPT1, PHYH, PHYHD1, PICK1, PIF1, PIGB, PIGL, PIGP, PIH1D1, PIK3IP1, PIK3R1, PIK3R2, PIK3R3, PILRA, PIM1, PINK1, PIP5KL1, PKDCC, PKMYT1, PKNOX1, PKNOX2, PKP4, PLA2G7, PLCB3, PLCD3, PLCG1, PLD3, PLEKHB1, PLEKHG4, PLEKHG4B, PLEKHG5, PLEKHG6, PLEKHH3, PLEKHM2, PLEKHO2, PLOD1, PLSCR1, PLXNB1, PMEL, PMM2, PNKD, PNMA2, PNPLA6, PODXL, POLDIP3, POLE2, POLE4, POLL, POLR2E, POLR2G, POLR2J2, POLR2K, POMGNT1, POMT2, POU3F1, PPFIA3, PPIL4, PPM1B, PPM1F, PPM1L, PPM1N, PPP1R12C, PPP1R14B, PPP1R16A, PPP1R35, PPP1R3C, PPP1R9A, PPP2R3A, PPWD1, PRADC1, PRC1, PRCC, PRDM10, PRDM4, PRDX5, PREX1, PRKACB, PRKAG1, PRKD3, PRKX, PRMT3, PRMT5, PRP4K, PRR13, PRR14, PRR19, PRR5L, PRR7, PRRC2B, PRSS23, PRTG, PRX, PRXL2A, PRXL2B, PSD, PSEN1, PSENEN, PSMB2, PSMB5, PSMB7, PSMD14, PSMD2, PSMD6, PSMD9, PTEN, PTER, PTGDS, PTGR1, PTMA, PTP4A3, PTPDC1, PTPN13, PTPN18, PTPN9, PTPRCAP, PTPRJ, PTPRS, PUM1, PWP1, PWWP2A, PXDN, PXN, PYCR3, PYGM, PYGO2, PYROXD2, R3HDM2, RAB11FIP2, RAB11FIP5, RAB12, RAB17, RAB2B, RAB37, RAB38, RAB3A, RAB42, RAB5B, RAB6A, RABEP2, RAD50, RAD51D, RAD54L, RALB, RALBP1, RANGAP1, RAP1GAP2, RAP2A, RAP2B, RAPGEF1, RAPGEF2, RARG, RASA2, RASA3, RASGEF1A, RASGRP2, RASIP1, RBCK1, RBM19, RBM22, RBM23, RBM24, RBM45, RBMS1, RBPJ, RBPMS2, RBX1, RC3H1, RCAN3, RCC2, RCCD1, RCE1, RCN1, RCN2, RCOR1, RCOR2, RECQL4, RECQL5, REEP2, REEP3, REPIN1, RESF1, RETREG3, RETSAT, REXO1, RFC3, RFFL, RFNG, RGL4, RGS12, RGS2, RHBDD1, RHOB, RHOF, RIC3, RIMKLB, RIPK1, RMND1, RND1, RNF14, RNF145, RNF152, RNF175, RNF185, RNF19A, RNF215, RNF220, RNF26, RNF38, RNF40, RNF44, RNF8, ROR1, ROR2, RORA, RP9, RPAP1, RPL10A, RPL13A, RPL17, RPL17-C18orf32, RPL22, RPL35, RPL36AL, RPL4, RPLP0, RPN1, RPN2, RPP25L, RPP30, RPS21, RPS23, RPS26, RPS29, RPS6KA1, RPS6KB2, RPS8, RPTOR, RREB1, RRP15, RSL24D1, RSPO1, RTEL1, RTKN, RTN2, RTN4RL2, RUFY1, RUFY3, RUNX1T1, RWDD1, RXRA, SACK1F, SAE1, SALL1, SALL2, SAMD4A, SAP30BP, SAR1B, SARNP, SATB1, SC5D, SCAND1, SCAPER, SCGB3A2, SCHIP1, SCNM1, SCNN1A, SCOC, SCYL1, SDCBP2, SDE2, SDK2, SEC14L4, SEC24A, SEC24D, SEC61B, SEL1L, SEMA4C, SEMA5A, SEMA6B, SEMA6C, SEPHS1, SEPSECS, SERHL2, SERPINA5, SERPINB1, SERPINB6, SERPINB9, SERPINE2, SERPING1, SERPINH1, SERTAD1, SERTAD2, SERTAD3, SETBP1, SETD1B, SETD3, SEZ6, SF1, SFRP2, SFXN2, SFXN5, SGCE, SGSM1, SGSM2, SGTB, SH2B1, SH2D3A, SH3BGRL3, SH3GL1, SHC1, SHC2, SHISA4, SHISA5, SHISAL2B, SHKBP1, SIN3A, SIPA1L1, SIPA1L2, SIRAL2, SIRT1, SIRT4, SIVA1, SIX4, SLAIN1, SLBP, SLC12A9, SLC1A3, SLC1A5, SLC22A17, SLC22A23, SLC25A15, SLC25A27, SLC2A1, SLC2A11, SLC2A4RG, SLC33A2, SLC35F1, SLC38A10, SLC38A12, SLC43A1, SLC43A3, SLC45A3, SLC45A4, SLC4A5, SLC4A7, SLC50A1, SLC61A1, SLC67A1, SLC6A6, SLC6A9, SLFN5, SLMAP, SMAD3, SMAD5, SMAGP, SMARCA4, SMARCB1, SMC5, SMG6, SMIM12, SMOC1, SMPD4, SMTN, SMUG1, SMYD5, SNAP47, SNAPC5, SNF8, SNUPN, SNX33, SOHLH2, SOX1, SOX10, SOX11, SOX12, SOX13, SOX21, SP3, SPC24, SPEN, SPINDOC, SPNS1, SPRED1, SPRTN, SPRY1, SPRY4, SPRYD3, SPTBN1, SPTLC2, SQSTM1, SRC, SRCAP, SREK1, SRP14, SRPK2, SRR, SRRT, SRSF5, SSBP4, SSR3, SSX2IP, ST13, ST14, ST3GAL2, ST6GALNAC4, STAP2, STAT6, STC2, STK11, STK32C, STMN1, STMN3, STON1, STON2, STRA6, STRBP, STRIP1, STRN4, STT3A, STX10, STX6, SUFU, SUOX, SUPT16H, SWAP70, SYCE1L, SYNDIG1, SYTL1, TAC3, TADA2A, TAF12, TAF1B, TALDO1, TAMALIN, TANK, TARBP2, TARS2, TBC1D10A, TBC1D10B, TBC1D19, TBC1D20, TBC1D22B, TBKBP1, TBL1XR1, TCEA1, TCF7L1, TCF7L2, TDRD3, TEAD3, TEF, TENM3, TERF1, TERF2IP, TFAP4, TGFB2, TGFBR1, TGIF1, TGOLN2, THAP7, THBS4, THOC6, THOC7, THY1, THYN1, TIAM1, TIGD5, TIMM10, TIMMDC1, TJAP1, TLE3, TLN1, TM2D2, TM9SF4, TMA7, TMBIM1, TMCC2, TMEM106C, TMEM115, TMEM120B, TMEM121B, TMEM129, TMEM132B, TMEM143, TMEM147, TMEM160, TMEM168, TMEM170A, TMEM179, TMEM185B, TMEM186, TMEM208, TMEM209, TMEM218, TMEM222, TMEM231, TMEM234, TMEM250, TMEM258, TMEM39A, TMEM44, TMEM53, TMEM88, TMEM92, TMEM9B, TMTC1, TMUB2, TMX2, TNFRSF10C, TNFRSF12A, TNFRSF19, TNFRSF1A, TNFRSF25, TNFSF11, TNK1, TNNI3, TNNT1, TNNT2, TNPO3, TNRC6C, TOB2, TOM1, TOMM5, TOP3B, TOR2A, TOX4, TP53I11, TP53I3, TP73, TPBG, TPCN1, TPD52L2, TPGS1, TRAF2, TRAF6, TRAM1, TRIB3, TRIM2, TRIM23, TRIM36, TRIM38, TRIM4, TRIM41, TRIM45, TRIM46, TRIM52, TRIM71, TRIM8, TRIP10, TRIP6, TRMT1, TRMT112, TRMT61A, TROAP, TRPM3, TRPM4, TRPT1, TSC22D1, TSC22D4, TSN, TSNARE1, TSNAX, TSPAN14, TSPAN18, TSPAN9, TSPYL1, TSPYL4, TSR1, TSR3, TTC19, TTC3, TTC4, TTC9C, TTF1, TTF2, TTK, TTLL1, TTLL5, TTLL6, TTLL7, TTYH3, TUBA1A, TUBA1B, TUBA1C, TUBB6, TUBG1, TUBG2, TUFM, TULP4, TUT1, TWSG1, TXLNA, TYRO3, U2AF1L4, U2AF2, UBAC1, UBB, UBE2D2, UBE2G1, UBE2L6, UBE2Z, UBE3B, UBLCP1, UBR5, UBTF, UBXN1, UBXN2A, UCP2, UHRF2, UNC45A, UNKL, UQCC4, URB1, URM1, USB1, USE1, USHBP1, USP2, USP28, USP43, USP54, USP7, VANGL2, VASP, VCAN, VDAC2, VEGFA, VEGFB, VEPH1, VGF, VIL1, VMA22, VPS33B, VRK1, VSIG10, VSIG10L, VWA8, WDFY1, WDFY2, WDR19, WDR36, WDR5, WDR54, WDTC1, WEE1, WLS, WNT8A, WRAP73, WRNIP1, WSCD2, WWC1, WWC2, XBP1, XTBD1, YAP1, YARS2, YBX2, YIF1A, YIPF2, YME1L1, YWHAZ, ZBTB1, ZBTB17, ZBTB18, ZBTB2, ZBTB25, ZBTB3, ZBTB38, ZBTB39, ZBTB46, ZBTB7B, ZC3H18, ZC3H4, ZC3HC1, ZDHHC5, ZEB2, ZFAT, ZFP62, ZFP64, ZFTA, ZFTRAF1, ZGPAT, ZHX2, ZIC2, ZIC5, ZNF114, ZNF2, ZNF212, ZNF219, ZNF239, ZNF274, ZNF282, ZNF318, ZNF32, ZNF329, ZNF346, ZNF358, ZNF362, ZNF385B, ZNF398, ZNF425, ZNF48, ZNF483, ZNF485, ZNF514, ZNF524, ZNF526, ZNF532, ZNF544, ZNF557, ZNF579, ZNF581, ZNF623, ZNF629, ZNF688, ZNF689, ZNF740, ZNF775, ZNF783, ZNF784, ZNF785, ZNF786, ZNF827, ZNF830, ZNG1F, ZNRF3, ZRANB1, ZSCAN18, ZSCAN20, ZSWIM4, ZSWIM7, ZW10, ZWILCH, ZYG11B
Column: 13059_2024_3365_MOESM2_ESM.xlsx-48hrs_E-P-IN-Gene

Paper: PMC11323586 (part 3 of 5)
